Paper: PMC5636975
Gene lists read by software from the paper's tables and supplementary files (Rummagene). Names were converted to human gene symbols, whatever the organism studied; row order is not kept.

Column: cddis2017429a.nxml--Gene_name
Caption: were synthesized by Sangon Biotech (Shanghai, China). The primer sequences used are shown in **Table 1**  Sequences of primers for quantitative real-time PCRSIRT7RUNX2OSXOPNCOL1A1β-CateninGSK3AxinGAPDH
Genes (5): SPP1, COL1A1, RUNX2, GAPDH, SIRT7
